Source: Rummagene, which extracts columns of genes from supplementary tables. Genes are given as human symbols even where the study used another organism, and not in the table's order.

Genes (127): LRP6, STK11, IGF2R, PDK2, IGF1, IRS4, WNT8A, LRP1, WNT3A, PDK4, APCDD1L, TLE4, APCDD1, WNT5A, LRP11, CSNK1G2, CTBP2, PIK3C2G, DKK2, AKT2, PIK3CG, MTOR, DKK3, CSNK1G3, PIP5KL1, WNT1, PIK3R1, WNT7A, CSNK1G1, PTEN, WNT7B, WNT5B, CSNK1A1, WNT16, TCF23, DKK1, WNT4, IGF1R, TLE1, TCF7L2, TCFL5, PIK3CD, PIP4K2B, MT1B, TLE2, CSNK1D, LRP5, DKK4, RHOA, WNT2, WNT6, WNT2B, TCF3, CTNNBL1, PIK3C2A, TLE3, CREBBP, LRP12, PIP4K2C, PIPOX, GSK3B, TCF25, TLE6, SFRP5, PIK3R2, IRS2, GSK3A, PDK3, AXIN2, PIK3C2B, PIK3R4, CSNK1A1L, TCF7L1, RTKN2, EP300, PDK1, PIK3C3, PIP5K1C, IGF2, FBXW2, LRP4, PIK3R3, DVL2, APC, RTKN, PIK3R5, WNT9B, SFRP4, NKD2, PIK3AP1, TCF15, AKT1, DVL3, PIK3CB, WNT10A, DVL1, APC2, SFRP1, NKD1, WNT3, LRP10, TCF12, WNT8B, WNT10B, BTRC, TCF7, AKT3, APCS, TCF21, WNT9A, TCF4, PIP5K1B, WNT11, SFRP2, CTBP1, CDX2, IRS1, PIK3R6, LEF1, PIP, CSNK1E, PIP4K2A, CTNNB1, PIP5K1A, PIK3CA, AXIN1, LRP1B
Column: 12864_2015_1902_MOESM1_ESM.xlsx-S3-gene

Genes (126): BCL2L1, ACVR2B, CDK5, CDK10, CDK14, SMAD3, FASTKD2, TP53TG5, TP53RK, CDK16, CDK11B, TP53INP2, CDKL2, CASP10, HRAS, CCND1, FASTK, CDK3, FASLG, CASP8, CDC26, CCNE2, CDKL4, CDC23, TP53AIP1, BCL2L12, SMAD7, CDC20B, NOXA1, CDK13, CDKL1, TGFB3, CCND3, ATM, CCND2, CDK20, ACVR1C, SMAD4, ACVR1B, BCL2A1, FAS, CHEK1, CDK4, CASP6, SMAD2, CDK8, CDKN2D, BCL2L11, TGFBRAP1, CDKN1A, FASTKD1, CDK17, BCL2, CASP12, CDKN2B, CDC27, BMPR1A, CDC25B, TNFRSF1B, BAX, CDK2, CDK18, CDKN3, CDK1, CDKL5, TP53I13, TGFBI, TP53BP1, SIRT1, CHEK2, SMAD6, CASP3, CDK11A, CDC20, TP53I11, ACVRL1, BCL2L14, FASN, CDC25C, CASP4, TGFB1, TP53I3, SMAD1, CDK6, CASP1, CASP14, SMAD9, FASTKD3, BCL2L2, CDKL3, TP53TG3B, TGFBR1, TGFBR2, BMPR1B, CDKN2C, TGFB2, CDKN1C, TGFB1I1, CDK12, ATMIN, BCL2L10, CDK9, CASP9, TGFA, CDC25A, SMAD5, ACVR1, CASP7, MDM2, CDK19, ACVR2A, TP53INP1, CDKN2A, TP53BP2, BCL2L15, TP53, CASP5, CDK15, CASP2, BCL2L13, TGFBR3, CDKN1B, BBC3, CCNE1, TNFRSF1A, FASTKD5
Column: 12864_2015_1902_MOESM1_ESM.xlsx-S3-gene_1

Paper: PMC4574073
